Paper: PMC11862833
Gene lists read by software from the paper's tables and supplementary files (Rummagene). Names were converted to human gene symbols, whatever the organism studied; row order is not kept.

Column: Table1.docx-0-Name
Genes (86): NOCT, PARP14, NFKBIZ, APOL6, EGR1, DUSP1, NFKBIA, OAS1, CXCL8, NR4A2, ZC3HAV1, CMPK2, PPP1R15A, IFNL1, PMAIP1, MX1, NEURL3, HERPUD1, HERC6, PPM1K, PLAUR, IFIT3, GBP5, IL6, DHX58, ZFP36L2, IFNL2, HIP1R, DDX60, CXCL10, TNFSF10, ISG20, IFIT1, OAS2, IFI44, XBP1, AIM2, IFIT2, MX2, KLF2, PTGS2, MXD1, PLEKHA4, FOSB, OASL, IFNB1, THEMIS2, CHAC1, PTGER4, TRANK1, ARC, BATF2, KRT17, EGR4, IRF1, ZNFX1, CEACAM1, IDO1, ISG15, BBC3, JAK2, JUN, IFIH1, KLF4, RND1, APOL1, APOL2, GBP4, SAMD9, RSAD2, CXCL1, DDIT3, RHEBL1, FOS, USP18, CXCL11, FZD4, OTUD1, HERC5, TNFAIP3, CXCL2, EPSTI1, ZFP36, CH25H, ATF3, RAET1L

Column: Table1.docx-2-Target_gene
Genes (6): YWHAZ, IFNL2, IFNB1, IFNLR1, EIF2B2, IFNL1
